Paper: PMC5464409
Gene lists read by software from the paper's tables and supplementary files (Rummagene). Names were converted to human gene symbols, whatever the organism studied; row order is not kept.

Column: v1.xml-Table_2-Unnamed_0
Genes (14): BDNF, MPO, CRP, EPO, TNFRSF1B, TNFRSF1A, IGFBP1, IL6R, CCL5, VEGFA, ICAM1, PIGF, MMP9, IL6

Column: v1.xml-Table_3-Unnamed_0
Genes (14): NTF4, TNFRSF1A, VEGFA, CCL5, TNFRSF1B, EPO, IGFBP1, MMP9, MPO, IL6R, CRP, PIGF, ICAM1, IL6

Column: v1.xml-Table_4-Unnamed_0
Genes (15): IGFBP1, PIGF, VEGFA, CCL5, BDNF, EPO, ICAM1, IL6, NTF4, MMP9, TNFRSF1B, CRP, TNFRSF1A, MPO, IL6R
